Gene lists read by software from the paper's tables and supplementary files (Rummagene). Names were converted to human gene symbols, whatever the organism studied; row order is not kept.

Genes (454): SLC4A7, THBS1, MT1E, SLC44A2, CTSE, ARL4C, IL32, SERPINH1, KLF2, SHOC2, HNRNPL, CFL1, SCGB3A1, CTNNB1, WFDC2, DUSP2, TCF4, TPPP3, CTSZ, VMO1, BCL3, LGALS1, HSPA5, IDS, PHLDA1, TMED9, LBH, CRELD2, TPM4, TAGLN, LY6E, MT1X, ROMO1, NUCLEOLIN, CAPS, CRLF1, RPS29, SIX1, EIF1AY, CDKN1A, CD99, PI3, CALR, DNAJB1, TIMP1, IER3, KRT7, TGM2, DDX21, TMOD3, MIDN, ANXA2, ANKRD28, UPF2, EMP1, SPDEF, STK17A, CIB1, SMIM22, GLIS3, G3BP1, BRD2, SAA2, RHOC, SERPINF1, GJA1, TMEM176B, CRABP2, SEC62, FAM3C, TLE5, VSTM2L, FOLR1, CCN1, UGCG, CDC42EP5, RBMX, GADD45A, FN1, HIF1A, CSNK1A1, PIGR, ARF4, NANS, TUBA1A, GAS6, FBXO32, DMBT1, PSMC4, MUC4, LCN2, IFI27, MAT2A, TRIM47, DSP, LYZ, IGFBP2, CALM2, NOP56, CRACR2B, RPS4Y1, EZR, CLDN10, DDR1, B2M, MDM2, HES4, CST3, CD74, SERPINB3, MT2A, STT3B, ISG15, ANPEP, VIM, IGFBP7, ANXA1, DUSP14, MSI2, SDF2L1, C3, MBNL2, PLK2, CYP2F1, SHB, RPL36A, C1S, SRGN, NMT1, CCNO, TLE4, CTSB, TNFRSF19, KRT17, MAP4K4, RPS27L, FOXA1, AQP3, SRM, PKM, PHLDA2, C1R, RASD1, SAT1, S100P, CYBA, ALDH1A3, S100A11, RND3, PET100, RNF145, TSPAN8, CD24, TDG, CP, PLAC8, SCNN1B, CXCL8, GAPDH, FAM3D, PLAUR, DUSP5, SSR4, AQP5, CLU, AKR1C1, TSPAN1, ST3GAL1, ECE1, HMGB3, RGCC, PAM, CRYM, R3HDM4, MUC5B, UBE2S, MT1A, PGM2L1, NCOR2, PDIA4, FCGBP, EIF2S2, HM13, MORF4L1, S100A16, VEGFA, CXCL17, FGFBP1, EMP3, A2M, ACTA2, ATP5ME, LSP1, ZYX, ZFAND2A, SEL1L3, NDUFA13, APOD, HSPE1, ODF2L, B4GALT1, ST6GALNAC1, SF1, NUCB2, PLPP2, TAGLN2, B4GALT5, GSN, PSME2, NFKB1, TMEM45A, RPL13A, SDC1, ZMAT3, IL1R1, HNRNPM, DDIT4, GNL3, PTMA, SCGB1A1, PLPP5, MYADM, IFITM1, HP, PHLDA3, RRBP1, KRT8, REEP3, HSPB1, BACE2, SORBS3, ARF6, PABPC4, ZG16B, KNOP1, ST8SIA4, HSP90AB1, MMP7, CHMP4B, BIRC2, TAPBP, NME1, BPIFB1, TNFSF10, MGP, SERPINB1, YBX3, GDF15, DUSP23, PDLIM1, SMIM31, SPARC, DNAJC12, ITGB1, PLK3, TMC5, RRP15, CSKMT, FXYD5, NFE2L2, SEC61A1, MX2, RALBP1, VMP1, IFITM2, YWHAZ, CXCR4, TNFAIP2, CDC42, IFI6, KLF4, MARCKS, DNAJA1, SLIRP, ACTG1, WEE1, RAMP1, ASS1, PDXDC1, TPM2, ADAM28, TNFRSF21, BSG, BAG1, SERINC2, HES1, TMEM54, SCGB3A2, CCL4, ATP12A, SLC4A4, CEACAM6, SAA1, RRM2B, PDLIM4, BRIX1, DUSP10, JCHAIN, RARRES1, CHL1, MSMB, ARPP19, FOSL2, CCND2, GOLM1, KRT18, EVA1C, EDN1, CXCL1, SELENOS, JUP, RHOV, CXCL6, PPP1R14B, ACKR1, TFF3, DNAJA4, CX3CL1, BST2, TMCO1, GPR183, S100A10, KLK11, CALD1, SLC16A3, RAB11FIP1, PTPRC, MDK, RIMS1, MPHOSPH6, CAPN13, CD3D, CCL2, SLC44A4, LY6D, TM4SF1, PSCA, FAM133B, VAMP5, HS3ST1, AGR3, CLDN1, VWF, HSPA1A, CCL5, TMEM205, SCNN1G, SERPINA1, CLIC6, TACSTD2, RPL22L1, LYN, HNRNPAB, ARID5A, OAT, SPATS2L, ARHGDIB, GSTA1, CRIP1, AP2B1, SYCE1L, RGS1, EIF5B, ARG2, PMP22, CRIP2, ESRRA, BZW1, JPT1, CBX3, LITAF, CD69, DYNC1I2, SELENOW, LARP7, SPINK5, SLC39A6, GPRC5A, COTL1, SLFN5, UCP2, PLXNB2, C6orf132, AGR2, IFI16, PTGS2, FAM107B, ST14, STK24, FHL2, LGALS9, RAB31, PTP4A3, ELAPOR1, LGALS3BP, HSPA6, ZFP36L2, HSP90B1, ANKRD36C, S100A2, SAMHD1, PRSS23, RBM38, CD52, CLIC1, SOX4, MS4A8, HNMT, LMNA, RALGDS, UCHL3, SFN, NICOL1, WDR43, KRT19, NDUFA1, SOX2, GGT5, DUSP4, CYP4B1, COL1A1, SYNGR2, NOP16, ATP2A2, PCSK1N, LTF, COXFA4L3, GABARAP, HSP90AA1, CTSC, H4C3, TRIM2, GRAMD2B, EIF3J, FOSB, KLK10, RHOBTB3, ZFP36L1, AAK1, RARRES2, IFITM3, TM9SF3, MISP, CCL18, MARCKSL1, CFH, NPDC1, NEDD9, CD82, GLIPR2, APP, MANF, TNFRSF12A, HSPH1
Column: 41467_2025_66901_MOESM3_ESM.xlsx-Sheet1-Unnamed_0

Paper: PMC12827244
